Source: Rummagene, which extracts columns of genes from supplementary tables. Genes are given as human symbols even where the study used another organism, and not in the table's order.

Genes (653): ABCC3, ABR, ABTB2, ACTL6A, ACTN1, ADGRE5, ADGRG1, ADGRG6, ADRM1, AGRN, AHCY, AHNAK, AIFM2, AK1, AKAP12, ALDH1A3, ALDH3A2, ANGPTL4, ANO6, ANXA1, ANXA11, ANXA2, ANXA3, ANXA6, AOX1, AP3M1, APOBEC3B, APOBEC3G, APOL6, APP, AREG, ARHGAP23, ARHGAP29, ARHGAP45, ARHGDIB, ARHGEF2, ARHGEF28, ARHGEF35, ARHGEF5, ARL4C, ARPC1B, ARPC2, ASL, ASXL1, ATG12, ATP5MC2, ATP6V0D1, AVL9, AXL, BAG6, BASP1, BCAR1, BCAR3, BCL2L1, BCL2L13, BCL3, BCL9L, BHLHE40, BICC1, BIRC2, BIRC3, BLOC1S6, BOK, C15orf62, C19orf33, C3, CA10, CAP1, CAPG, CAPN1, CAPN2, CAPZB, CARD10, CASP4, CASP8, CAST, CAV1, CAV2, CAVIN1, CCDC68, CCDC9B, CCL2, CCL20, CCN1, CCN2, CCND1, CCT5, CCT8, CD163L1, CD40, CD44, CD59, CD9, CDC25B, CDC42, CDCP1, CDKN1A, CEBPD, CERS2, CFLAR, CGAS, CHRNB1, CHST15, CITED4, CKLF, CLCF1, CLDN1, CLDN11, CLEC4E, CLIC1, CLIP1, CLIP2, CMIP, CNN2, CNN3, CNOT12, CNTNAP1, COPRS, CORO1B, CORO1C, COTL1, COXFA4L3, CPNE1, CPNE7, CRIM1, CRIP1, CRYZ, CSF2, CSRP1, CT45A1, CT45A3, CTSA, CTSZ, CUL4A, CXCL1, CXCL2, CXCL6, CXCL8, CYB5R2, CYBA, CYP26B1, CYP27A1, DAB2, DBN1, DBNDD2, DCBLD2, DCTN2, DHCR24, DKK3, DLC1, DNAJB6, DNTTIP1, DOCK10, DOCK4, DPP7, DPYSL3, DRAM1, DRAP1, DROSHA, DSEL, DUSP23, DUSP5, DUSP6, EBI3, ECE1, EFNA1, EGFR, EHBP1, EHBP1L1, EHD2, EI24, EID3, EIF3D, ELF3, ELFN2, ELK3, EMP3, ENG, ENTPD6, EPAS1, EPB41L2, EPHA2, EPM2AIP1, EPS8L2, ERAP1, ERCC1, EREG, ERRFI1, ETS1, ETV5, EVA1A, F8A1, FADS1, FAM111B, FAM25A, FAS, FAT1, FBXL16, FBXL18, FBXL5, FBXO2, FBXO44, FERMT1, FEZ1, FGD6, FKBP1A, FLNB, FLOT1, FMNL3, FOSL1, FOSL2, FOXC2, FOXL1, FPGS, FRMD4A, FRMD6, FTH1, FXYD5, GALNT14, GBP1, GDF15, GFUS, GJB3, GLYR1, GNG11, GNS, GOLGA2, GPR39, GPRC5A, GSDMD, GSN, GUCD1, H1-5, H2AB1, H2AB2, H2AB3, H2AC14, H2AC8, H2AJ, H2BC14, H2BC9, H3C11, H3C4, H3C6, H3C8, H4C13, H4C9, HAS3, HAVCR1, HBEGF, HDAC9, HENMT1, HIF1A, HJURP, HLA-A, HM13, HMGA1, HMGA2, HMOX1, HMOX2, HNF1B, HOMER3, HPCAL1, HSBP1L1, ICAM1, ICOSLG, IER3, IFI35, IFITM3, IGFBP4, IGFBP6, IGFBP7, IL13RA2, IL1R1, IL33R, IL4R, IL6, IL6ST, INAVA, INHBA, IRAK2, IRF1, IRF2BPL, ISG15, ITCH, ITGA3, ITGA6, ITGB1, ITGB3, ITM2C, ITPKB, ITPR3, JADE2, JPT2, JUNB, KCNN4, KCTD14, KEAP1, KIF14, KIF20A, KIFBP, KIRREL1, KIRREL2, KLF10, KLF6, KLRC2, KLRC3, KRT18, KRT7, KRT8, KRT80, L1CAM, LAMA5, LAMB3, LAMC2, LAPTM4B, LAT2, LCN2, LGALS1, LGALS8, LHX1, LIF, LMNA, LOXL2, LRRN4, LURAP1L, LY6E, LY6K, MACF1, MACROD2, MALL, MAP1LC3A, MAP2K3, MAP4K4, MARCHF4, MCAM, MDFIC, MED15, MED25, MEF2D, MET, MGAT4B, MGLL, MGMT, MGST1, MICAL1, MICB, MID1IP1, MIDEAS, MLH1, MLKL, MMP14, MOB3A, MPG, MSANTD3, MST1R, MT1E, MT1M, MT1X, MT2A, MYADM, MYEOV, MYH9, MYL12A, MYL12B, MYL6, MYL9, MYO10, MYO1B, MYO1C, MYO1D, MYO5B, MYOF, NAV3, NCEH1, NCOA3, NCOR2, NDUFB1, NECAP2, NEDD4, NEDD4L, NELFE, NFAT5, NFKB2, NFKBIA, NFKBIZ, NIBAN1, NIBAN2, NMI, NNMT, NOG, NPRL3, NQO1, NRG1, NSFL1C, NT5E, NUAK2, NUCB1, NUP88, NUTF2, OAS3, OAT, OCIAD2, OGFRL1, OPLAH, OSBPL10, OSMR, PACSIN3, PADI2, PARD3, PARD6B, PARP14, PAX2, PAX6, PAX8, PDCD10, PDCD6, PDGFB, PDZK1IP1, PEA15, PFN1, PHC2, PHLDA1, PHLDA2, PHLDB2, PIEZO1, PIMREG, PIP4K2C, PISD, PKM, PKP3, PLAU, PLCB3, PLCB4, PLEC, PLEK2, PLEKHB2, PLIN3, PLK2, PLK3, PLOD2, PLP2, PLPP2, PLXNB2, PPL, PPP1R18, PRKAG2, PRKAR1B, PRNP, PRRG1, PSMA7, PSMB10, PSMB8, PSMB9, PSMD5, PSME2, PSME3, PSME3IP1, PTGR1, PTGS2, PTPN14, PTX3, PUF60, PXN, RAB19, RAB42, RACGAP1, RAI14, RANGAP1, RBCK1, RBM3, RBPMS, RELB, RER1, RERE, RESF1, RFTN1, RGS20, RHBDD1, RHBDF2, RHEX, RHOD, RHOF, RIGI, RIN1, RIN2, RIOX1, RIPK1, RIPOR1, RNF182, RRAS, RUSC2, S100A10, S100A11, S100A13, S100A16, S100A2, S100A3, S100A6, SAT1, SBNO2, SDC4, SEC61G, SECTM1, SEMA3C, SEPTIN9, SERPINB8, SERPINE1, SFN, SGK1, SH2B3, SH3BGRL3, SH3KBP1, SHC1, SHH, SHISA4, SIRPA, SLC16A3, SLC16A5, SLC25A37, SLC35D2, SLC35H1, SLC48A1, SLCO2B1, SLCO4A1, SLFN11, SLFN5, SLPI, SMAD3, SMTN, SMURF2, SNRPN, SNX21, SOCS2, SOD2, SORBS3, SOX9, SP100, SP140L, SPATS2L, SPINT2, SPNS2, SPRY4, SQOR, SQSTM1, SRPX, STAP2, STARD4, STAT6, STC1, STMN3, STPG1, STRBP, STUB1, SVIL, SYNPO, SYPL1, TAF6, TAP1, TAP2, TAPBP, TBC1D2, TBC1D8, TCIRG1, TES, TFE3, TFPI, TFPI2, TGFA, TGFBI, TGFBR2, TGIF1, TGM2, THBS1, THSD4, TICAM1, TIMP1, TINAGL1, TIPARP, TJP2, TLE5, TLR2, TM4SF1, TM4SF18, TM4SF19, TMBIM1, TMEM40, TMSB10, TMSB4X, TNC, TNF, TNFAIP2, TNFAIP3, TNFAIP6, TNFRSF10A, TNFRSF12A, TNFSF18, TNIP1, TOR4A, TP53INP2, TPM1, TPM2, TPM3, TRANK1, TRIML2, TRIO, TRIOBP, TRIP10, TRIP12, TRNP1, TRPV2, TSC22D4, TSPAN14, TSPAN18, TSPAN4, TUBA4A, TUBB3, TXNRD1, TYMP, UBASH3B, UGCG, UGDH, UPP1, USP7, VASP, VDR, VOPP1, VPS26A, VPS52, VSIR, WASHC4, WASHC5, WNT5B, WNT7A, WNT7B, WSCD1, WWC1, WWTR1, YAP1, YTHDF2, YWHAB, ZC3H12A, ZFHX3, ZFP36, ZFP36L1, ZNF141, ZNF217, ZNF407, ZNF716, ZNF83, ZNF93, ZNFX1, ZYX
Column: aging-12-104120-s002.xlsx-up_ShSETD_vs_Control-Unnamed_1
Caption: were up-regulated, and 511 genes were down-regulated (fold change > 5) in SETD2-silenced cells (**Supplementary Table 1**)

Genes (424): AARSD1, ABLIM1, ACAD11, ACVR2B, ADAM23, ADCY1, ADD2, ADGRA2, ADGRL3, ALDH2, ALDOA, ALX1, AMOT, AMPH, ANKRD36B, ANKRD46, ANO5, APBA2, APIP, APOE, ARHGEF6, ARIH2, ARL10, ARL17B, ARL8A, ARRDC4, AS3MT, ASNS, ASPNAT, ATP1B2, ATP5MC2, ATPAF1, AUTS2, BCAT2, BEX2, BEX3, BEX4, BMP7, BOD1, BTBD3, C19orf81, C1orf54, C8orf88, CA2, CA8, CABLES1, CACNA1H, CADM1, CALCB, CBX2, CCDC181, CCDC8, CCDC92, CCND2, CD302, CDKN2A, CDX2, CECR2, CENPV, CERS1, CERS2, CIP2A, CKB, CKMT1A, CKMT1B, CLCN3, CLNS1A, CNTNAP2, COL25A1, COL2A1, COL5A1, COL6A1, CORO1B, CPE, CPVL, CRABP2, CREB5, CTH, DCP1B, DCP2, DICER1, DIPK1B, DIRAS1, DLX2, DMC1, DNAJC12, DNAJC6, DOCK6, DPYSL4, DPYSL5, DYNLT2B, EBF3, EEF2, EFHD1, ELOVL2, ELOVL4, EMILIN3, EML1, EN2, EPB41, EPB41L3, EPHA6, EPHA7, EXD3, EYA4, F2R, FAR2, FBLN5, FBN2, FEM1B, FHL1, FLNC, FLT4, FMC1, FMN2, FNDC3A, FOXC1, FOXD3, FOXF2, FOXG1, FRAS1, FRAT2, FREM2, FSTL1, FYN, GAA, GAL, GALNT12, GALNT13, GALNT16, GAS1, GFI1, GLDC, GLUL, GNG7, GNPAT, GOLGB1, GPC3, GPC6, GPM6B, GPR160, GPR27, GPR50, GRPEL2, GSTA4, GSTM2, GXYLT2, H3-3A, HAGH, HAND1, HBQ1, HDAC2, HES4, HEY1, HIC2, HLA-DPA1, HMX1, HOXA10, HOXA11, HOXA13, HOXA5, HOXA6, HOXA9, HOXB8, HOXB9, HOXD13, HS3ST3A1, HSDL2, HTRA1, HYKK, ID2, ID4, IFITM1, IFT46, IGDCC3, IGF1R, IGFBP2, IGFBP5, IGSF9B, ILF3, INA, IQGAP2, IRS4, ISL2, ITPRIPL1, JPH1, JPH3, KANK2, KCNG1, KCNJ8, KCNK1, KCNQ2, KCTD12, KIF1A, KIF26A, KIF5A, KIT, KLF9, KLRG2, KRT18, LAMA1, LIG1, LIN28B, LINGO1, LONRF2, LPAR3, LRP11, LRP3, LSM11, LTBP1, LUC7L3, LYSMD1, MACROH2A2, MAF, MAFB, MAP2K6, MAP7D2, MAPRE2, MATK, MAZ, MGARP, MGST2, MID1, MID1IP1, MOXD1, MPI, MRNIP, MRPL23, MRPL37, MSI1, MSX2, MTA1, MTARC1, MTSS2, MYCBP2, NALF2, NDFIP2, NDUFA13, NDUFB1, NEFL, NEFM, NELL2, NFIA, NGEF, NID2, NKX6-1, NLRP1, NME4, NOMO3, NOTCH3, NOVA1, NPPC, NPTX2, NR2F1, NR2F2, NRARP, NRCAM, NRN1, NRTN, NSD1, NUDT10, NUDT11, NUP153, NUP54, NUP62CL, P2RY1, PABPC4L, PACSIN2, PALD1, PARM1, PARP2, PCDH10, PCDH9, PCED1A, PCSK1N, PDCD4, PELI2, PIK3R2, PKNOX2, PLAGL1, PLCXD1, PLD3, PLTP, PNISR, PNMA2, PNMA8A, PODXL2, POLR1B, POLR1D, POLR2J3, POLR3K, POPDC1, POU3F2, POU3F3, POU4F1, PPIE, PPM1E, PPP1R14A, PPP1R14C, PRAME, PRKACA, PRR14, PSTPIP2, PTGFRN, PTPRU, RAB39A, RAB3A, RABGGTB, RADIL, RADX, RAMP1, RARB, RBM20, RBM26, RBP1, REEP1, REEP2, RERE, RGMA, RGS16, RHEB, RHOU, RIMS4, RNASEH2A, RNF150, RNF157, RPL22L1, RPL24, RPL28, RPL31, RPL37A, RPS24, RPS6, RPS6KA2, SALL1, SALL2, SCARF2, SCML1, SDK2, SEPTIN3, SERPINF1, SESN3, SH3PXD2A, SHISA8, SHMT2, SIX2, SKIC8, SLAIN1, SLC16A1, SLC22A23, SLC25A27, SLC27A2, SLC35F1, SLC47A1, SLC6A15, SLC7A3, SLIT2, SLITRK5, SMAD9, SMARCA4, SMIM10, SMO, SMOC1, SNAI2, SNCB, SON, SOX4, SPDYC, SRP54, STK32C, SUGP2, SUSD5, SYNGR1, SYPL2, TARBP1, TBX1, TBX18, TBX20, TBX3, TENM1, TET1, TIAM1, TIGD2, TIMP3, TLE4, TNIK, TOMM6, TP53, TRIM71, TSC22D3, TSPAN7, TTK, TUB, TUBB2B, TWIST1, TXNIP, UBA2, UCHL1, ULK2, UNC5B, UQCC5, VANGL2, VASH1, VOPP1, WDR17, WIPF1, WNT5A, YPEL3, ZCCHC12, ZGRF1, ZIC2, ZIC3, ZIC5, ZNF146, ZNF22, ZNF280B, ZNF362, ZNF503, ZNF512, ZNF620, ZNF629, ZNF703, ZNF704, ZYG11A
Column: aging-12-104120-s002.xlsx-down_ShSETD_vs_Control-Unnamed_1
Caption: were up-regulated, and 511 genes were down-regulated (fold change > 5) in SETD2-silenced cells (**Supplementary Table 1**)

Paper: PMC7803529
